Source: Rummagene, which extracts columns of genes from supplementary tables. Genes are given as human symbols even where the study used another organism, and not in the table's order.

Genes (10): PIK3CA AKT1 FGFR1 FGF4 FGF19 KRAS FGF3 TP53 EGFR CDKN2A
Column: fcell-09-755135.nxml--Mutant_genes
Caption: FGF4; ex2 missense mutation of CDKN2A; ex5 shift mutation of TP53; and 11.1 mutations/Mb (**Table 1**)  Next-generation sequencing results of pulmonary biopsy and plasma before treatments and of pleural fluid–exfoliated cells after chemoradiotherapyMutation typeCCDN1CCDN2FGF19FGF3FGF4FGFR1KRASPIK3CACDKN2ATP53TMBEGFRAKT1

Paper: PMC8784849
